Paper: PMC11212886
Gene lists read by software from the paper's tables and supplementary files (Rummagene). Names were converted to human gene symbols, whatever the organism studied; row order is not kept.

Column: media-4.xls-Sheet1-Unnamed_4
Genes (6): NR4A1 FTL PCK1 RPS29 GADD45B RNF122

Column: media-4.xls-Sheet1-Unnamed_5
Genes (9): NEFL NEDD9 MRPL2 CNOT4 NR4A2 PER1 RPL3 FTH1 CGA

Column: media-4.xls-Sheet1-Unnamed_6
Genes (8): UBA52 ATF3 PER1 RPL3 COL1A1 NEFL PSRC1 BMP2

Column: media-4.xls-Sheet1-Unnamed_7
Genes (7): SLFN11 PER1 DUSP1 RPL31 ATF3 KRT17 UBA52

Column: media-4.xls-Sheet1-Unnamed_8
Genes (7): RPL31 ATF3 FOSL2 JUNB RPL34 RPL22L1 DUSP1

Column: media-4.xls-Sheet1-Unnamed_9
Genes (7): RPL34 RIPK1 NUP50 FOSL2 RPS3 GADD45B NR4A1

Column: media-4.xls-Sheet1-Unnamed_10
Genes (6): RPS13 RPS3 RIPK1 NR4A1 YPEL3 SLFN11

Column: media-4.xls-Sheet1-Unnamed_11
Genes (6): AGO2 RPS13 RIPK1 CTH EN2 KRT17

Column: media-4.xls-Sheet1-Unnamed_12
Genes (5): CTH EDC3 JUNB BMP2 MRPL34

Column: media-4.xls-Sheet1-Unnamed_13
Genes (5): EN2 SYAP1 RIPK1 RPS13 BMP2

Column: media-4.xls-Sheet2-RPS29
Genes (8): RPL3 RPL34 UBA52 RPL31 RPS13 RPS3 EDC3 CNOT4
